Gene lists read by software from the paper's tables and supplementary files (Rummagene). Names were converted to human gene symbols, whatever the organism studied; row order is not kept.

Genes (61): SLC7A1, SLC1A6, SLC32A1, SLC6A15, SLC25A2, SLC3A1, SLC36A1, SLC1A4, SLC38A1, SLC6A5, SLC66A1, SLC7A13, SLC38A10, SLC43A2, SLC36A4, SLC25A15, SLC43A1, SLC15A4, SLC1A3, SLC17A6, SLC16A10, SLC38A5, SLC38A3, SLC6A20, SLC25A13, SLC7A6, SLC38A2, SLC25A22, SLC36A2, SLC38A7, SLC15A3, SLC6A14, SLC7A11, SLC17A8, SLC7A14, SLC38A8, SLC25A38, SLC6A17, SLC6A18, SLC7A8, SLC1A2, SLC25A18, SLC6A7, TASOR, CTNS, SLC38A9, SLC38A4, SLC7A5, SLC7A3, SLC1A1, SLC17A7, SLC6A19, SLC7A9, SLC1A5, SLC7A2, SLC7A7, SLC1A7, SLC7A10, SLC6A9, SLC25A12, SLC3A2
Column: mmc2.docx-0-Gene
Caption: Supplementary table 2.docx

Genes (12): HIF1A, CDH2, BRCA1, ATM, EGFR, CDH1, RAD51, XRCC6, BRCA2, XRCC5, PRKDC, TP53
Column: mmc1.docx-0-Gene
Caption: Supplementary table 1.docx

Paper: PMC9547238
